Gene lists read by software from the paper's tables and supplementary files (Rummagene). Names were converted to human gene symbols, whatever the organism studied; row order is not kept.

Genes (15): ABCB1, ABCC2, ABCG2, CYP1B1, CYP3A4, CYP3A5, EPHA4, EPHA5, EPHA6, ERCC1, ERCC2, FGD4, GSTP1, SLCO1B1, SLCO1B3
Column: 10549_2024_7474_MOESM2_ESM.xlsx-S_Table_4-Unnamed_1; 10549_2024_7474_MOESM2_ESM.xlsx-S_Table_5-Unnamed_1; 10549_2024_7474_MOESM2_ESM.xlsx-S_Table_6-Unnamed_1; 10549_2024_7474_MOESM2_ESM.xlsx-S_Table_7-Unnamed_1; 10549_2024_7474_MOESM2_ESM.xlsx-S_Table_8-Unnamed_1; and 1 more

Paper: PMC11785639
